Paper: PMC4170626
Source: Rummagene, which extracts columns of genes from supplementary tables. Genes are given as human symbols even where the study used another organism, and not in the table's order.

Column: oncotarget-05-5218.nxml--GENE
Caption: showed a significantly higher frequency of methylation in recurrent than in non-recurrent LGPUCC (Table **2A**)  Promoter methylation frequency for the 8 genes analyzed in the primary LGPUCC samples (non-recurrent versus recurrent)Non-recurrent tumorsCCND2CCNA1CALCAAIM1NID2ARFTIMP3RARβ2
Genes (6): CALCA, CCNA1, CCND2, CDKN2A, NID2, TIMP3
